Source: Rummagene, which extracts columns of genes from supplementary tables. Genes are given as human symbols even where the study used another organism, and not in the table's order.

Genes (9): BDH1, CAMKK2, EPB41L4B, MRPS25, NOXA1, SLC25A6, STMN1, TRAP1, UBE2V1
Column: ao4c11571_si_001.pdf-1-Unnamed_0

Genes (12): BDH1, COG1, GPATCH2, GSS, PPP1R2, PSEN2, RER1, SAMD14, TARBP1, TRAP1, TTC8, UBE2V1
Column: ao4c11571_si_001.pdf-1-Unnamed_1

Genes (12): DDX28, GSS, LAMB1, LETMD1, MRPS25, RBM3, SAMD14, SLC25A6, SPON2, TIMM50, TRAP1, UBE2V1
Column: ao4c11571_si_001.pdf-1-Unnamed_2

Genes (13): BDH1, CAMKK2, CIRBP, EPB41L4B, FRMPD2, GSS, NFE2L1, PAK6, RBM3, SCPEP1, SLC25A6, TRAP1, UBE2V1
Column: ao4c11571_si_001.pdf-4-LAMB1

Genes (11): CAMKK2, CIRBP, EPB41L4B, FRMPD2, GSS, NFE2L1, RBM3, SCPEP1, SLC25A6, TRAP1, UBE2V1
Column: ao4c11571_si_001.pdf-4-ENSG00000091136

Paper: PMC12059893
